Paper: PMC2846847
Source: Rummagene, which extracts columns of genes from supplementary tables. Genes are given as human symbols even where the study used another organism, and not in the table's order.

Column: mv-v16-549.nxml--Gene
Caption: All known autosomal recessive cataract loci were enlisted (**Table 1**)  List of autosomal recessive cataract locus and STS markersUnknownGJA8 (CX50)GCNT2CAARCHX10HSF4LIM2BFSP1CRYBB3CRYBB1CRYAA
Genes (8): BFSP1, CRYAA, CRYBB1, CRYBB3, GCNT2, HSF4, LIM2, VSX2
